Paper: PMC10954689
Source: Rummagene, which extracts columns of genes from supplementary tables. Genes are given as human symbols even where the study used another organism, and not in the table's order.

Column: 41467_2024_46437_MOESM6_ESM.xlsx-gene_lengths_and_correlations-gene_name; 41467_2024_46437_MOESM8_ESM.xlsx-Figure_2b-index; 41467_2024_46437_MOESM8_ESM.xlsx-Supp_Figure_1b-Unnamed_0; 41467_2024_46437_MOESM8_ESM.xlsx-Supp_Figure_4d-Unnamed_0
Genes (112): PVALB, AQP4, SLC24A4, COL5A2, RORB, NDST4, COL15A1, SEMA5A, ABI3BP, SST, UCHL1, VIP, DOCK8, COL22A1, NPSR1, ATP10A, PCP4, FBN2, LHX6, LHFPL3, TLL1, COLEC12, NHS, HTR2C, MOXD1, NNAT, CFAP299, SATB2, SYT6, RNF175, CUX2, NTNG2, ZBTB7C, CBLN2, CRHBP, RIT2, TMSB10, PAWR, TAFA4, TENM1, MDFIC, ERG, EPB41L4A, PCP4L1, TRPC3, NPR3, CALB2, MCTP2, EBF1, TESC, MAL, RAB27B, MYOM2, MOBP, FYB1, OTOGL, NRGN, ABO, APOD, MBP, CRH, ADGRV1, TOX2, GBE1, ITGA1, GAD2, LAMA3, FLT3, EPHX4, GAD1, ST18, PRB2, THEMIS, CPNE8, SULF1, ELFN1, CSF1R, PLAAT1, PDGFD, CCN2, RGS10, NPY, GLI3, DPP4, NPNT, PHLDB2, SEMA3E, ADARB2, COBLL1, SAT1, ATP1A2, DCN, RYR1, LAMP5, ASIP, POSTN, FEZF2, PDGFRA, VCAN, RTN4RL1, TAC1, EYA4, HGF, FLT1, CMTM8, APBB1IP, SLC17A7, TAFA1, NXPH2, SMYD1, PTGDS, TSHZ2

Column: 41467_2024_46437_MOESM8_ESM.xlsx-Figure_2g-index
Genes (10): RORB, CUX2, AQP4, LAMP5, CBLN2, PVALB, FEZF2, SLC17A7, APBB1IP, GAD2

Column: 41467_2024_46437_MOESM8_ESM.xlsx-Figure_2h-Unnamed_0
Genes (56): SEMA3E, DOCK8, DPP4, RORB, CPNE8, LHX6, TLL1, TENM1, POSTN, COL5A2, NPNT, COL22A1, FBN2, CUX2, COLEC12, ADGRV1, TSHZ2, SLC17A7, ABO, ERG, LAMP5, ITGA1, EYA4, ZBTB7C, COL15A1, OTOGL, MCTP2, AQP4, SMYD1, MBP, FLT1, NDST4, RNF175, LAMA3, NTNG2, RYR1, COBLL1, FLT3, ST18, GAD2, SLC24A4, PDGFRA, NPR3, PAWR, DCN, EPB41L4A, ATP10A, APBB1IP, SYT6, GAD1, SEMA5A, ADARB2, HGF, ELFN1, GLI3, VCAN

Column: 41467_2024_46437_MOESM8_ESM.xlsx-Figure_2i-Unnamed_0
Genes (59): LHX6, COL22A1, POSTN, CRH, COL15A1, EYA4, MDFIC, FLT1, NTNG2, NRGN, NXPH2, PCP4, MBP, SYT6, COBLL1, SATB2, DOCK8, COL5A2, SST, NNAT, SLC17A7, VIP, TSHZ2, CPNE8, PDGFD, ADARB2, FEZF2, SEMA3E, LAMP5, AQP4, NPNT, CUX2, GLI3, EPB41L4A, SULF1, PDGFRA, GAD2, SEMA5A, EBF1, PVALB, RORB, HTR2C, VCAN, TLL1, TAFA1, TAC1, NDST4, CALB2, ABI3BP, THEMIS, TRPC3, DCN, LHFPL3, CRHBP, ST18, GAD1, ERG, NPY, FBN2

Column: 41467_2024_46437_MOESM8_ESM.xlsx-Supp_Figure_5c-Unnamed_0
Genes (324): TOX, LMO3, TENM3, ESRRG, TSHZ2, PAX6, DPP4, PRB2, PTPRM, ANKFN1, COBLL1, IGFBP5, PDGFRA, PHLDB2, NNAT, PTPRB, RGS10, SATB2, DPYD, NPR3, TENM1, POSTN, TESPA1, TOX2, ARHGAP29, FRAS1, GLI3, EPHX4, LAMA3, FBN2, PRKG1, APBB1IP, PLAAT1, PDE3A, SEMA3E, GAD1, DIRAS2, CUX2, SORL1, PAWR, ATP1A2, PVALB, GPC6, NDST3, DACH1, HGF, RORB, EPHA6, THSD7A, PCP4, SP8, MEF2C, ARL6IP1, COL24A1, ARHGEF28, CCBE1, GALNTL6, NXPH2, TESC, SEMA3D, TRPC6, RTN4RL1, CDH6, SLC17A7, ADGRG6, PLCH1, GPC5, SVOP, PALMD, CMTM8, PCDH15, STMN2, PCDH7, CNTNAP5, SST, OPALIN, FRMD4B, LINGO2, GSG1L, ZMAT4, ABO, CSF1R, NFIA, CEMIP, CDH22, HPSE2, PLD5, DNAH6, LHFPL3, COL19A1, CALB2, GULP1, ABCC3, DLC1, KCNH5, ATP10A, CD163L1, FBXL7, NPSR1, COL15A1, ROR2, SGCD, FLT3, MYOM2, EPHA3, RNF175, KIT, CRH, HTR1F, TMSB10, SFMBT2, TMEM132D, PLCXD3, PTGDS, PCP4L1, SPOCK1, TLE4, ZNF804A, MYO3A, COL21A1, NDST4, GBE1, MOBP, SLC9A2, GRIK3, SLC6A1, NRGN, NREP, CCDC144A, GRHL2, CPNE8, SYT10, NRG1, WIF1, SORCS1, MYLK, ABI3BP, TLL1, SPTBN1, GREB1L, SOX6, TPD52L1, NOS1, SLC22A25, ZNF804B, SNTB1, SDK1, PDZD2, ZNF385D, GLIS3, FGF13, CCN2, ADARB2, TAFA1, ST18, GLS, SLIT2, GAD2, MEGF10, GRIN3A, CALN1, PRKCB, TRPC5, SORCS2, CRHBP, ADAMTS3, GRID2, SLC44A5, SAT1, COL11A1, STXBP6, SLIT3, MDFIC, POU6F2, ERG, SEMA5A, DPP10, NCAM2, THEMIS, SULF1, CTNNA3, COL5A2, NDNF, L3MBTL4, MBP, SLC24A4, SLC9A9, SLC38A11, OLFM1, PCDH9, SMYD1, EYA4, SEMA6A, LRRK1, BEND4, SORBS2, EBF1, RGS12, ADAMTSL1, OLFML2B, PDGFD, PHACTR1, BRINP3, CDH7, CFAP299, SEMA3C, ITPR2, SV2C, TPBG, MAL, RYR1, ADAMTS17, NPAS3, CBLN2, HTR2C, NTNG2, DCN, SGCZ, ROBO1, TRPC3, COLEC12, CDH13, ITGA1, PTK2B, FILIP1, NPTX1, COL9A1, ANKRD34B, TAOK3, ARHGAP42, EPB41L4A, ATP1B2, CNTN3, PTCHD4, LRIG3, RFX3, LAMP5, TAFA4, DOCK8, UCHL1, LHX6, TAC1, C8orf34, ASIP, TRHDE, MINAR1, KHDRBS3, VIP, IL1RAPL2, KCNIP4, CLSTN2, SYTL5, ERBB4, ARSJ, LRP1B, ACVR1C, ELFN1, ENTPD3, ITGA8, SERPINE2, PCDH11X, NPNT, SEMA3A, APOD, ADAMTS19, EGFR, FYB1, CPED1, VAV3, ADAMTS6, ZBTB7C, COL22A1, NETO2, BMP6, FEZF2, PDE1C, RAB27B, TRPM3, GRIP1, INPP4B, FSTL4, MCTP2, SLC35F3, AK5, NPY, RIT2, STK32A, DSCAM, CA10, PKP2, GAS2L3, VCAN, CACNA2D1, CCNI, ANKRD30B, KIAA0513, LUZP2, SLC22A3, OTOGL, ADAM12, ADGRV1, ITGA11, CHRNA6, FLT1, NHS, NTNG1, SYT6, PDE1A, MOXD1, ZBBX, SATB1, PPARGC1A, MGAT4C, TNNT2, CHST9, MKX, MET, SCG3, DPP6, HTR4, NCKAP5, KLHL1, AQP4, FAT4
